Source: Rummagene, which extracts columns of genes from supplementary tables. Genes are given as human symbols even where the study used another organism, and not in the table's order.

Genes (6): VEGFA TXN PRDX2 PTEN RRM2 HIF1A
Column: bcr2599.nxml--Prognostic_factor

Paper: PMC2917039
